Paper: PMC11971412
Source: Rummagene, which extracts columns of genes from supplementary tables. Genes are given as human symbols even where the study used another organism, and not in the table's order.

Column: 42003_2025_7965_MOESM3_ESM.xlsx-Fig_6_a-Fig_6_a_Comparing_the_significance_-log_p-value_of_the_400_marker_genes_before_raw_and_after_denoising_using_Spot2vector_STAGATE_scVI_and_MAGIC; 42003_2025_7965_MOESM3_ESM.xlsx-Fig_6_d-Fig_6_d_The_maximum_Ripley_s_K_and_L_scores_for_400_marker_genes_across_raw_data_and_denoised_datasets
Genes (380): A2M ABCA8 ABCG1 ACKR1 ACTA2 ACVR1B ADAM33 ADH1B ADIPOR1 ADIRF AEBP1 AGR3 ALDH3B2 ALDH6A1 ANKRD30B ANKRD36C ANXA2 APOD APOE AQP1 ATAD2 ATF6 ATP5F1E ATP6V1D B2M B4GALNT4 BGN BIK BLVRA BOLA1 BOLA3 C1QA C1QB C1QBP C1R C1S C1orf56 C3 C7 CALD1 CAVIN1 CAVIN2 CCDC3 CCDC80 CCL14 CCL19 CCL21 CCN1 CCN2 CD74 CDH1 CDK1 CDYL2 CELSR1 CFDP1 CHRDL1 CISH CIZ1 CKS1B CKS2 CLDN5 CLU CMBL CNPY2 COL14A1 COL18A1 COL1A1 COL1A2 COL3A1 COL6A1 COL6A2 COL6A3 COX14 COX20 COX7C COXFA4L3 CPB1 CPXM2 CRKL CSRP1 CTSB CTSD CXCL12 CXCL14 CXCL16 CYB5D2 CYBA CYP1B1 DBNDD1 DCAF6 DCN DCPH1 DDIT3 DHRS7 DNAJA4 DNAJC1 DNAJC19 DSG2 DUSP1 DYNC1LI1 ECSCR EFEMP1 EFS EGR1 EHD2 EIF4E ELAVL1 EMC6 EMG1 EMILIN1 ENG EPS8L1 ESRP1 ESRP2 FABP4 FAH FAM177A1 FBLN1 FBLN2 FBXW11 FCGRT FGF7 FH FLNA FLRT2 FMO2 FN1 FOS FSTL1 FTL FUT8 FXYD1 GATA3 GGCT GGCX GGT5 GINS2 GNAI2 GNL3 GNPNAT1 GPX3 GRB7 GSE1 GSN GSTP1 H1-0 H2AC25 H2AX H2BC21 H2BC5 H3-3A HLA-A HLA-DPA1 HLA-DPB1 HLA-DRA HLA-DRB1 HLA-DRB5 HLA-E HMGB3 HSBP1 HSBP1L1 HSH2D HSPA1A HSPB6 HSPG2 ID4 IFT27 IGF1 IGFBP4 IGFBP6 IGFBP7 IL33 INMT INSIG1 IRF2BPL IRF6 IRX5 ISG15 ISLR ISOC1 KCTD3 KDM4B KIAA0040 KPNA1 KRT8 KRTCAP3 LAGE3 LAMB2 LAPTM5 LGALS1 LHFPL6 LIMS2 LRP1 LSM1 LSR LTO1 LUM LYZ MAGEF1 MAP3K12 MFGE8 MGP MMP2 MMRN1 MRGPRF MRPS28 MT-ATP6 MT-CO3 MT-CYB MT-ND1 MT-ND2 MT-ND3 MT-ND4 MT1A MT1G MTHFD2 MUC19 MXRA8 MYH11 MYL9 N4BP3 NAA20 NAP1L1 NAT1 NBL1 NDUFA1 NDUFAF6 NDUFC1 NEXN NGFR NME2 NNMT NOP53 NPM1 NPNT NR2F1 NSF NSMCE2 NUDT4 NUPR2 NUSAP1 NVL OCLN OGN PALMD PCBP2 PCCB PCP2 PCSK5 PDPK1 PECAM1 PFDN6 PLAC9 PLEC PODN PPIA PRELP PRG4 PRKCD PRR15 PTGES PTGIS RAB17 RAB8A RACGAP1 RANBP1 RARRES2 RASEF RASSF7 RBMS3 REPS2 RHOV RNASE1 RPAIN RPS26 RRM2 RTP4 RUNX1T1 S100A10 S100A4 S100A6 SAMHD1 SAT1 SCCPDH SEC61G SELENOM SELP SEPHS2 SERPINA3 SERPINF1 SERPING1 SERPINH1 SERTAD3 SFRP1 SFRP2 SFRP4 SH3BGRL3 SIPA1L3 SIX1 SLC19A2 SLC2A10 SLC39A11 SLC4A8 SLC66A3 SLC7A5 SLC7A8 SLIT3 SMS SMU1 SMYD2 SNAPIN SNRPD1 SNRPF SOD2 SOD3 SORD SOX12 SPARC SPARCL1 SPG21 SPINT2 SQLE SRD5A3 SRP54 STAB1 STEAP2 SUMF1 SVEP1 SYCP2 TACSTD2 TAGLN TCEAL4 TCF4 TFPI TGFBR2 TGFBR3 THBS1 THOC3 THY1 TIMP1 TIMP2 TIMP3 TINAGL1 TMEM106C TMEM14B TMEM14C TMEM97 TMEM98 TMSB4X TNRC18 TNXB TOR1AIP1 TRAFD1 TSKU TSPAN13 TSPAN7 TTC39A TUBA1A TXN TXNIP TYMP UBE2T UCK2 UQCRB UQCRQ VCAN VIM VPS4B VWF XBP1 ZBTB20 ZBTB42 ZFAND6 ZFP36L1 ZFP36L2 ZNF146 ZNF33A ZNF652 ZNF91 ZNG1E
